Paper: PMC12811613
Source: Rummagene, which extracts columns of genes from supplementary tables. Genes are given as human symbols even where the study used another organism, and not in the table's order.

Column: 41419_2025_8139_MOESM2_ESM.docx-1-Primer
Genes (11): GAPDH, NFE2L1, NFE2L2, NQO1, PSMA7, PSMB4, PSMB7, PSMC1, PSMC4, PSMD1, PSMD12
